Gene lists read by software from the paper's tables and supplementary files (Rummagene). Names were converted to human gene symbols, whatever the organism studied; row order is not kept.

Genes (13): APLP1, APLP2, APP, IL1R2, LRP1, NRG1, NRG3, SCN1B, SCN2B, SCN3B, SCN4B, SELPLG, ST6GAL1
Column: fphys-03-00008.nxml--Gene
Caption: Two years after the discovery of BACE**1**  Cleavage sites, proteolytic fragments, and molecular function of known BACE1 substratesAPPAPLP1APLP2NRG1NRG3SCN1BSCN2BSCN3BSCN4BST6GAL1SELPLGIL1R2LRP1

Paper: PMC3281277
